Paper: PMC9822106 (part 145 of 178)
Source: Rummagene, which extracts columns of genes from supplementary tables. Genes are given as human symbols even where the study used another organism, and not in the table's order.

Column: pcbi.1010761.s009.xlsx-Fib_GEMs-V976
Genes (18): UBXN2B, INAFM1, UBE2G2, KLHDC10, MITF, SLC35E1, ETNK1, APPL1, C12orf60, KCNE4, CENPB, UGGT1, ACSF3, TBCD, HERC3, LMO2, XPC, MLKL

Column: pcbi.1010761.s009.xlsx-Fib_GEMs-V977
Genes (19): LPCAT2, COL9A3, ZBTB21, IFRD1, TGM2, SFSWAP, PRPF39, ZNF510, DGKA, H1-0, PDS5A, KLHDC4, AP5M1, RPA1, BBIP1, BEND7, PECAM1, CLEC16A, CA9

Column: pcbi.1010761.s009.xlsx-Fib_GEMs-V978
Genes (15): KYAT1, VEZF1, ALG13, CNOT6, PHACTR4, MED13L, MPHOSPH9, CPM, KPNA6, ATF7IP2, ALPL, PRRC2A, ZBTB10, C1orf21, DRC12

Column: pcbi.1010761.s009.xlsx-Fib_GEMs-V979
Genes (17): ARMCX4, H4C3, TMEM60, ZNF573, TDRD7, G0S2, REV3L, E2F3, STX17, IGF2, ZNF510, OLFML2A, RRN3, KLHL27, CD14, SCAMP4, R3HDM2

Column: pcbi.1010761.s009.xlsx-Fib_GEMs-V980
Genes (16): TRMT10C, AQP1, GAS7, ZNFX1, SMC1A, ABLIM1, ZNF589, PIGM, ZFX, DGKQ, TRIM4, FUCA1, SEL1L3, ZSWIM9, HDIP1, BCL2

Column: pcbi.1010761.s009.xlsx-Fib_GEMs-V981
Genes (19): PHLPP2, CADM1, ZFP91, ASTE1, BBS9, RUNX3, SUCO, RAB3GAP1, CSF2RB, MRC1, SLC2A4RG, TAMALIN, MRPS31, RAF1, ZC3H18, ATXN7L2, AKAP17A, CNPPD1, ALG6

Column: pcbi.1010761.s009.xlsx-Fib_GEMs-V982
Genes (16): GK, LETM2, CAMTA2, UGGT1, MTMR11, GNLY, GDF10, SSBP2, NDOR1, KANSL1, SAP30, NR2F1, ENC1, SLC5A3, SLC15A4, GBP3

Column: pcbi.1010761.s009.xlsx-Fib_GEMs-V983
Genes (18): DNAJB1, CYB5D1, LYAR, REC8, CYSRT1, KIAA2013, STARD3, CREBZF, BLM, ATG2A, FAM167B, ZNF783, MAN2B2, ORMDL3, ZBTB34, PMCH, CCDC14, SNRNP48

Column: pcbi.1010761.s009.xlsx-Fib_GEMs-V984
Genes (17): S100A9, CHUK, CHRNB1, SNN, IRAG2, PXDN, SOD3, SLC25A24, RCOR3, CFAP20, RIT1, TRMT2B, FPR1, PATJ, PPP1R3D, RNF216, CRABP2

Column: pcbi.1010761.s009.xlsx-Fib_GEMs-V985
Genes (16): PRKCE, KIAA1958, NAP1L3, ZNF302, SLC7A6, EDEM1, SLC23A2, NFKBIB, DMAC2L, ZFP91, NMB, PLCE1, ATP6V1B2, NPRL2, CMTM8, RANBP10

Column: pcbi.1010761.s009.xlsx-Fib_GEMs-V986
Genes (17): ACSL6, DDX3Y, SOCS5, PIK3R1, KCNN4, ZYG11B, CREBBP, SMCHD1, KIF5C, CD40, EPHA2, CSF3, CKB, DOCK9, VPS8, MED29, USP49

Column: pcbi.1010761.s009.xlsx-Fib_GEMs-V987
Genes (16): TVP23C, FNIP2, ZFHX3, IL2RB, ZNF841, PCDH9, DPP8, HELB, VILL, LCORL, ARID3B, SQLE, S100A9, HYAL2, CEBPD, DCAF5

Column: pcbi.1010761.s009.xlsx-Fib_GEMs-V988
Genes (18): RALGAPA1, ZNF284, RAB4B, TUG1, ZNF678, TRMT2B, STARD4, NPIPB5, PRPS1, DDX51, KIDINS220, GMPR, ZNF292, SMNDC1, RHOT1, VAMP4, RRAGD, GALNT1

Column: pcbi.1010761.s009.xlsx-Fib_GEMs-V989
Genes (17): PBRM1, SLFN11, PCYT1A, OSGEPL1, ASNS, LBH, STARD3, ASXL1, OSCAR, NBPF3, DOP1B, RANBP9, ZNF570, RAPGEF2, GPATCH2L, MVD, GOLGA8Q

Column: pcbi.1010761.s009.xlsx-Fib_GEMs-V990
Genes (18): SAMD9L, A2ML1, ZNF736, FGFR1, CRIP2, TRIM73, DUSP1, POLR2M, ZDHHC20, ZFR, MATK, EPM2AIP1, SLC15A4, ARSA, NADK, ZNF136, PCLAF, IFIT2

Column: pcbi.1010761.s009.xlsx-Fib_GEMs-V991
Genes (16): ZFAND4, CLOCK, VRK3, TCP11L2, ABRAXAS1, SEMA3B, FAABTP, RYBP, KLF7, TMEM170A, SNTB2, SH2B3, ZFP82, TRIP12, INO80D, CDK12

Column: pcbi.1010761.s009.xlsx-Fib_GEMs-V992
Genes (18): PTGER4, SGSM3, UBA1, STMN1, AP5Z1, RPAP2, DHX8, PTGR3, CAPN10, BOD1L1, OXNAD1, CNNM3, UBQLN2, ZNF74, PARP4, FBLN5, DLC1, PIGA

Column: pcbi.1010761.s009.xlsx-Fib_GEMs-V993
Genes (16): BCO2, FEM1C, SRGAP3, COMP, ZNF644, GMCL1, SLC33A1, TAB2, RFX3, HERC5, ATP6V1A, JAML, ZSCAN16, PPP1R35, EDEM3, PRKACA

Column: pcbi.1010761.s009.xlsx-Fib_GEMs-V994
Genes (16): CREM, HELQ, ECM1, ZNF528, STRN, PANK3, DLG1, RHOB, FBXL3, DGKE, HMBOX1, MAN2A2, ZBTB1, SETD2, NFATC1, SLC7A5

Column: pcbi.1010761.s009.xlsx-Fib_GEMs-V995
Genes (19): RETREG3, EPS8, ITGAE, ETFDH, UPP1, ZNF517, RB1, SLC16A3, VMAC, PSPC1, GARRE1, PLAC8, LIMD1, ZMAT1, ABLIM1, RAB3GAP1, AUTS2, RASA3, APOE

Column: pcbi.1010761.s009.xlsx-Fib_GEMs-V996
Genes (18): PDLIM4, SHTN1, IER5L, PDP2, AKNA, TENT4A, PSPC1, APOBR, MIA2, SYNGAP1, ZSWIM9, IFIT1, TRAF5, SGTB, H2AX, ZBTB43, SETD1B, PKN2

Column: pcbi.1010761.s009.xlsx-Fib_GEMs-V997
Genes (16): KDM2A, DMAC2L, RBMXL1, PELI1, USP32, ZDHHC18, ITGA2, CDKN2AIP, MAP2K7, SLC10A7, ZNF780A, RBM26, PRRC2B, SLC2A11, CDKN2C, MLLT10

Column: pcbi.1010761.s009.xlsx-Fib_GEMs-V998
Genes (17): MED1, EXOC2, NUP58, SH3TC1, JSRP1, BTN2A1, ZBTB49, FZD3, DENND2C, MICA, NAPEPLD, QTMAN, KPNA6, OPN3, HSPB8, LRIG1, RPS3

Column: pcbi.1010761.s009.xlsx-Fib_GEMs-V999
Genes (14): DAGLB, FBXW4, PLCL1, IL24, SETX, DPF2, TIGD1, TMEM267, CRKL, POGZ, SGPP1, ITPR1, TOB2, SRGAP2

Column: pcbi.1010761.s009.xlsx-Fib_GEMs-V1000
Genes (18): ACVRL1, CRACR2A, CCP110, SLC6A16, BBC3, FHOD1, PCIF1, GABARAP, SLC6A6, AGAP6, CSF1R, EZH1, NOL12, EEIG1, PCGF3, EXOG, GABARAPL1, KAT8

Column: pcbi.1010761.s009.xlsx-Fib_GEMs-V1001
Genes (16): GOLM2, MYL9, CSKMT, TOB2, USP38, STAT5A, UBE4A, DENND10, S100PBP, SCIMP, RNF14, SAP25, NUP214, LYL1, UBAP1L, DGKA

Column: pcbi.1010761.s009.xlsx-Fib_GEMs-V1002
Genes (18): CPE, SUCO, PTGS1, PRPF3, THADA, PARD6A, DGCR6, H2AX, NECAP1, GBP3, JMJD6, VAV1, HINFP, HYCC1, ZBTB1, MTERF1, KIAA0232, KCTD20

Column: pcbi.1010761.s009.xlsx-Fib_GEMs-V1003
Genes (15): FILIP1, NCF4, FZD3, ABHD13, HNRNPLL, WDR11, ASCC3, ATXN7, CUX1, LSR, FAS, CASC3, UNC13D, ADCK1, QRICH1

Column: pcbi.1010761.s009.xlsx-Fib_GEMs-V1004
Genes (16): ZNF514, VRK3, SFXN5, TBC1D4, PTPN22, NOXA1, ZBED5, GPAT4, ATP11A, SP140L, PSPC1, ZNF394, PBX4, TRIM14, NIBAN2, DNAJC13

Column: pcbi.1010761.s009.xlsx-Fib_GEMs-V1005
Genes (18): HK2, CACNB1, LIMD1, KCNK6, AKAP8, LBH, SNX29, CDH23, LENG8, SMCHD1, TP53INP2, PLEKHN1, ZBTB25, PFKFB4, TRIM4, HBEGF, CREBZF, FAM43A

Column: pcbi.1010761.s009.xlsx-Fib_GEMs-V1006
Genes (15): GIMAP7, PRH1, KLHL3, SRF, ZCCHC8, RAB5B, DYNC1LI2, MICAL1, JAM2, ESF1, SLCO2A1, FUOM, PAK1, B4GALT5, PXYLP1

Column: pcbi.1010761.s009.xlsx-Fib_GEMs-V1007
Genes (18): CUL3, LILRB1, ASGR2, SHISA2, RYBP, LILRB4, FEZ1, PRRT2, PRMT2IP, STARD4, KLHL26, HERC2, MPZ, PAXBP1, POGZ, INTS6L, FMNL3, SFI1

Column: pcbi.1010761.s009.xlsx-Fib_GEMs-V1008
Genes (17): TCIM, ZNF101, TP53I11, RIN2, SMKR1, NAP1L3, CLN3, KPNA5, STAG1, APOLD1, ARHGAP19, CHMP7, PEAR1, C1orf174, FRY, ZNF800, CASD1

Column: pcbi.1010761.s009.xlsx-Fib_GEMs-V1009
Genes (17): CD14, BBS2, LTBP4, COXFA4L2, ZNF277, CENPV, RPS3, FBXO3, LMBR1L, STRADA, ZNF844, MS4A7, AP4B1, MALL, IRF7, MTREX, ABCA7

Column: pcbi.1010761.s009.xlsx-Fib_GEMs-V1010
Genes (18): SLC2A11, RNF170, ATG16L2, USP28, SESN2, NOTCH3, PRSS8, CNPPD1, ITPR2, TMEM87B, ADAMTS2, ENDOV, ANPEP, PTCH2, GRAMD4, CASP10, NSF, URI1

Column: pcbi.1010761.s009.xlsx-Fib_GEMs-V1011
Genes (18): EDN1, CHRNE, LYST, CD1D, DCAF8, ZNF841, SLC26A2, UBR5, SEMA3A, PLEKHO2, GPAT4, GNPAT, RASA3, SLC35A1, ZBTB4, SH3YL1, YLPM1, RPAP2

Column: pcbi.1010761.s009.xlsx-Fib_GEMs-V1012
Genes (12): SPATA13, MMS22L, DHX38, FGD4, TAF4, JOSD1, TRANK1, NPW, RBM26, RNF39, PGAP6, TAOK1

Column: pcbi.1010761.s009.xlsx-Fib_GEMs-V1013
Genes (16): SLC2A14, GOLGB1, SRPX, RGS14, HINFP, ACAT1, WHAMM, PBX4, TPCN2, CD2, DYNC2I1, SLC15A4, KLHL18, TOR4A, NSUN5, CCNY

Column: pcbi.1010761.s009.xlsx-Fib_GEMs-V1014
Genes (17): CTSV, SARM1, SCO2, PLEKHF2, TUBE1, PDE7B, ADAMTS4, SYNJ1, MROH1, TMEM60, PDPK1, KLRG1, ENTPD1, SERTAD3, SLC2A4RG, ZKSCAN8, STAT4

Column: pcbi.1010761.s009.xlsx-Fib_GEMs-V1015
Genes (15): QSOX1, MATN3, JAK3, NUDCD3, STRN3, KRABD2, DCAF5, MAP3K3, TAGAP, DAPL1, SPMIP4, DIS3, ZNF641, N4BP2, BLTP2

Column: pcbi.1010761.s009.xlsx-Fib_GEMs-V1016
Genes (19): PNMA5, TM6SF1, CYB561D2, PPP4R3B, ZNF180, MAPK11, NTNG2, METTL15, PHTF2, ATP8A1, STMN1, CALHM2, FCF1, SMPD1, ASPM, EMILIN1, HGS, KLF12, SACM1L

Column: pcbi.1010761.s009.xlsx-Fib_GEMs-V1017
Genes (16): CLCN5, DOCK10, ATP1B1, ACAA2, IFT38, NEIL2, ZNF256, TRIM33, OTULIN, NAP1L5, MED14, CDK5RAP1, ZNF10, ASNSD1, CLIC3, MIGA1

Column: pcbi.1010761.s009.xlsx-Fib_GEMs-V1018
Genes (18): CTSG, POLL, ANKRD49, PATL1, ATXN2L, RIC1, ARSA, KRABD5, SDR39U1, CERT1, TUBGCP2, UBE2W, BANP, SLC35E2B, ATG16L2, WASHC2C, CLEC10A, ZNF257

Column: pcbi.1010761.s009.xlsx-Fib_GEMs-V1019
Genes (15): SKI, NFATC2IP, RABEP2, VPS13B, SCG5, VWA1, WDR89, C1QC, ARMC8, SH2B3, HDDC3, TMEM127, RETREG3, GMPR, PHTF1

Column: pcbi.1010761.s009.xlsx-Fib_GEMs-V1020
Genes (15): MAGIX, BAHD1, VPS9D1, C12orf76, MNDA, TMEM156, PPFIBP1, TIA1, UBE2G2, GNG7, IVNS1ABP, PLXDC1, C1orf54, ZBTB24, FKBP15

Column: pcbi.1010761.s009.xlsx-Fib_GEMs-V1021
Genes (17): SIRT1, MFSD11, LIG4, DEFB1, ZFYVE16, TMEM170A, RAD54L2, TCP11L2, LYRM1, ZNF275, TEP1, ZNF284, TM6SF1, THAP12, CHORDC1, EDEM1, HPS3

Column: pcbi.1010761.s009.xlsx-Fib_GEMs-V1022
Genes (17): TRMT13, SRGAP2, PATJ, LACTB, CERT1, ITGA10, STAC3, CALCRL, PDE4A, MMP13, PADI4, GAPT, ISG20L2, PROSER3, TBC1D5, XKR8, FBXO33

Column: pcbi.1010761.s009.xlsx-Fib_GEMs-V1023
Genes (16): INTS6L, BLOC1S6, DIP2B, FEM1A, COG5, NSMAF, ATP2B4, KHDC4, DHX34, POLR1F, ABHD10, CUL4A, PWWP2A, RNF14, ZNF766, HPS3

Column: pcbi.1010761.s009.xlsx-Fib_GEMs-V1024
Genes (16): NRP2, OTULIN, C11orf71, OSGIN2, ZMAT3, MAP2K7, TMX3, POLM, NR2F2, MED13, RAB37, ZNF600, NUP107, ZNF384, LPCAT4, FEM1B

Column: pcbi.1010761.s009.xlsx-Fib_GEMs-V1025
Genes (16): BAHD1, ZNF324, PHTF2, SELENON, SPTLC2, MAN2A1, ZCWPW1, TMEM91, FEM1B, RNF138, DCP1A, SLX1A, DNAJA4, IKZF5, HYCC1, KLHL2

Column: pcbi.1010761.s009.xlsx-Fib_GEMs-V1026
Genes (16): NPIPA1, MORC3, ZIK1, OBI1, ARMC8, DHX30, TMEM200A, PATL1, USP28, ISG20L2, IL32, TGFBR3, NABP1, PCID2, SLC25A36, ELF4

Column: pcbi.1010761.s009.xlsx-Fib_GEMs-V1027
Genes (18): FAM13B, SYNE2, ISG20, DENND3, VPS39, SPTSSB, POLR2J2, ZMAT3, RNF122, GNS, AMZ1, GPRIN3, FSD1, PBX2, ZNF668, FZD10, S100A8, RAB27A

Column: pcbi.1010761.s009.xlsx-Fib_GEMs-V1028
Genes (16): LMOD3, LTC4S, KBTBD3, ZNF292, SENP5, SPATA2L, CFAP20, CREBBP, MYADM, B4GALT1, ZBTB48, STXBP3, COP1, DRC8, CENPM, CHMP7

Column: pcbi.1010761.s009.xlsx-Fib_GEMs-V1029
Genes (17): CYBRD1, GATD3, TC2N, SERF1A, APOBEC3D, UBE4A, BRF1, DEPP1, GRAP, PLAC9, SFT2D2, DNASE1L3, VIRMA, FEZ1, SCAF4, CLOCK, JAK2

Column: pcbi.1010761.s009.xlsx-Fib_GEMs-V1030
Genes (15): THY1, XYLT2, ATF2, TCAF2, JAG1, LTB4R, MIA3, MSI2, DNAJB4, TRIQK, CCDC97, ZNF248, ZSCAN18, TMX3, CDK5R1

Column: pcbi.1010761.s009.xlsx-Fib_GEMs-V1031
Genes (17): CCDC88B, TSPYL4, MTERF1, CUL3, SYNJ2BP, CDAN1, VPS41, TUBD1, SHLD2, PRIMPOL, IL1R1, MIS18BP1, RUFY2, POLH, UBE4A, SDR39U1, HDIP1

Column: pcbi.1010761.s009.xlsx-Fib_GEMs-V1032
Genes (17): GMEB1, TRAF3, LRRK2, ETFBKMT, TSLIG2, PPP2R2B, FAM53C, MMAA, DCAF8, PAXIP1, TGFA, MCRIP2, CLASP1, FXYD1, GTSF1, SMPD1, PPM1K

Column: pcbi.1010761.s009.xlsx-Fib_GEMs-V1033
Genes (15): BRF1, KCTD20, XPNPEP3, PCID2, PUM2, ZXDA, RBM22, CHM, RPL7, PRMT9, CDKN2AIP, SEC23A, PALMD, KLHDC10, TBK1

Column: pcbi.1010761.s009.xlsx-Fib_GEMs-V1034
Genes (18): TMCO6, ABTB3, ZBTB32, ATP6V0A1, CXorf38, PYGL, CBX7, PI4KB, SEC24A, NEU3, CTBP2, NABP1, LGALS8, SETDB1, POLR2A, SYNGAP1, ZNF563, SLITRK4

Column: pcbi.1010761.s009.xlsx-Fib_GEMs-V1035
Genes (18): ERCC6L2, VILL, TUT7, RAF1, MACIR, ENO3, MYBL1, WDR82, TTC38, RBM26, ENDOV, TBK1, ZNF563, TASOR, COP1, PLBD1, CPD, FSCN1

Column: pcbi.1010761.s009.xlsx-Fib_GEMs-V1036
Genes (18): SNX14, FRY, NOMO3, NADK, FRMD8, SERPINB3, ATOSA, MYOM2, TENT4B, BEX4, FANCA, AGO3, EDN1, PWWP2A, RARA, RNFT1, XRN1, SUZ12

Column: pcbi.1010761.s009.xlsx-Fib_GEMs-V1037
Genes (17): CDAN1, SPRR2F, IPMK, TMEM167B, CCDC152, HERC2, RBM22, FMNL3, VIRMA, ARMH1, FAR1, RANBP2, STAMBPL1, DCTN4, LPL, UBE2Q1, CALHM2

Column: pcbi.1010761.s009.xlsx-Fib_GEMs-V1038
Genes (17): ZNF335, FILIP1L, NR2F2, THAP2, SYK, MARCKSL1, PIAS3, ZKSCAN8, ARHGAP35, SYNJ1, CD3G, GLYR1, BOD1L1, SNX18, OSBPL5, EXTL3, PIK3AP1

Column: pcbi.1010761.s009.xlsx-Fib_GEMs-V1039
Genes (18): TMEM87B, TPK1, FAM193A, SCN1B, NEK8, WWTR1, IGHMBP2, MNT, GNB5, ZNF571, ZZEF1, DUOX2, PDE4D, ARHGEF15, BICD1, KLHL25, TAF1C, TGFBR3L

Column: pcbi.1010761.s009.xlsx-Fib_GEMs-V1040
Genes (18): TENT5A, TRIM52, CCR6, SH3BP2, PRRC2A, MALT1, RHOT1, LRRC58, PSTPIP2, ANAPC1, B4GALT5, BCL2, PSPC1, FRY, ZNF764, ZBTB24, HPS4, AIF1

Column: pcbi.1010761.s009.xlsx-Fib_GEMs-V1041
Genes (18): NR2C2, GAPVD1, PCNX1, HVCN1, TOM1, ZNF266, NEU3, S1PR2, INSR, ZNF891, TM4SF1, ARMC2, KCTD7, ZFYVE16, ZNF37A, PPP1R12C, FOXP4, USP18

Column: pcbi.1010761.s009.xlsx-Fib_GEMs-V1042
Genes (17): SUSD6, DENND5A, UPP1, RAD51D, CEMIP2, GPS2, AASDH, THEM4, PER1, SLC4A7, DMTF1, G0S2, NAF1, C20orf204, COL19A1, CUX1, UBLCP1

Column: pcbi.1010761.s009.xlsx-Fib_GEMs-V1043
Genes (17): MBD3, CFAP410, CCDC180, TAB2, NR2F2, ZMAT3, CD6, EGR2, PRDM15, MYD88, BRD10, PTTG1, ZNF587, PRF1, RIC3, MIA2, ZNF512

Column: pcbi.1010761.s009.xlsx-Fib_GEMs-V1044
Genes (17): CTBP1, MDM2, ENTPD1, TIA1, CNOT8, KAT7, GPR18, FPR1, RHCG, ANKRD35, KDM3A, ZNF544, GCNT1, INPP5F, APBB1, MGP, TRAF6

Column: pcbi.1010761.s009.xlsx-Fib_GEMs-V1045
Genes (18): NUDT16, KLRG1, SLFN11, NADK, TDRD7, TANGO6, ADAM12, CD93, AKT3, PGPEP1, N4BP1, TAOK1, EVI5, MYO1F, MOSPD2, ZMYM5, ZNF626, LYRM7

Column: pcbi.1010761.s009.xlsx-Fib_GEMs-V1046
Genes (14): PDK3, XKR8, KYAT1, CLIP4, MAP7D3, TMEM62, PDLIM3, ZNRF1, ECHDC2, GARRE1, ELK3, TM4SF1, ZNF582, ANGEL2

Column: pcbi.1010761.s009.xlsx-Fib_GEMs-V1047
Genes (19): PRKACB, RNF168, PTGS2, AGAP6, ZNF48, GNB4, TRAPPC2, NT5C3A, STARD3, CLEC12A, EVI5L, XPO1, PHF21A, ATP13A2, ZNF124, KIAA0930, HSF4, BORCS5, ZNF740

Column: pcbi.1010761.s009.xlsx-Fib_GEMs-V1048
Genes (18): CXCL12, NUP107, PNPLA8, CD226, BRICD5, FAM111A, CWF19L2, TSLIG3C, GPHRB, SLC35E2B, ZNF677, IGF2R, PRMT2IP, TMEM63A, CUX1, MIA3, RBM22, RNF103

Column: pcbi.1010761.s009.xlsx-Fib_GEMs-V1049
Genes (16): WDFY1, HPS4, SNTB1, EBI3, C6orf132, AGAP9, MBD3, TOR1AIP2, PLXNB2, PHC1, ANKRD49, SGPP1, TRAPPC10, IST1, RNF14, RUFY1

Column: pcbi.1010761.s009.xlsx-Fib_GEMs-V1050
Genes (17): RDH11, DYNC2I1, CEP192, PHF8, PPP1R3B, PLAC8, SPINK5, TTC33, NCOA3, ARNT, MAP2K4, KLF11, USP47, LTBP4, HERC4, HOXB2, SST

Column: pcbi.1010761.s009.xlsx-Fib_GEMs-V1051
Genes (18): H2BC5, ZCCHC7, PIK3R5, POLR3E, MLXIP, CCDC136, HBB, AKAP17A, CAMTA2, ACYP2, STRIP1, SESN3, RASSF3, ARHGAP12, NFIL3, BAZ2B, MTERF2, ZNF687

Column: pcbi.1010761.s009.xlsx-Fib_GEMs-V1052
Genes (14): FBXL4, STAG1, OTUD5, CD2, PLIN2, HGS, PUM1, MSL2, CARD11, ATMIN, PURA, CRTC3, U2AF1, NR4A3

Column: pcbi.1010761.s009.xlsx-Fib_GEMs-V1053
Genes (18): TOR1AIP1, LDLRAP1, METTL3, DYRK2, MON2, IPMK, CLASRP, RAMP2, CAPN7, ATF7IP, PTPN9, HEMK1, ZNF256, KPNA6, SYTL2, CHD3, PEX26, CHIC1

Column: pcbi.1010761.s009.xlsx-Fib_GEMs-V1054
Genes (16): SEC23IP, ANKRD36B, IRF2BP2, SCX, HDIP1, KRT80, SBNO1, DCP1B, TAF6L, CTBP2, KDM6B, TTC21A, CARNMT1, PHC1, DIS3, RANBP2

Column: pcbi.1010761.s009.xlsx-Fib_GEMs-V1055
Genes (15): IFIT2, OGT, SWAP70, C1orf56, CSKMT, UBE2G2, VPS18, ZNF514, PTCH1, CEP135, PPP2R5E, QRSL1, AGFG2, APOBEC3G, ELL

Column: pcbi.1010761.s009.xlsx-Fib_GEMs-V1056
Genes (19): LAMB2, UACA, PPP4R3B, ATP6V1A, ZNF549, CHMP6, GDPD5, CLN3, UPF3B, ACSM3, ZNF280C, MEF2D, CALHM6, SLC26A11, VAMP4, TMX3, PRPF39, LY6K, ARL14EP

Column: pcbi.1010761.s009.xlsx-Fib_GEMs-V1057
Genes (18): CHST2, TNPO3, RBMXL1, DCP1B, ZNF606, GIMAP6, SLC2A1, UBE2W, SPEN, SSBP3, COL8A1, RASSF3, ESM1, BMF, ZNF398, GIMAP5, ULK4, BROX

Column: pcbi.1010761.s009.xlsx-Fib_GEMs-V1058
Genes (17): PDS5B, CNOT9, THEM4, ORAI2, PTTG1, RAB11FIP2, ZNF641, SBNO2, PDS5A, ZNF76, USP9X, CX3CR1, CES4A, CCDC80, XPA, MAPRE2, MICA

Column: pcbi.1010761.s009.xlsx-Fib_GEMs-V1059
Genes (19): MEF2A, TANGO6, ZNG1B, TBK1, ZNF468, BACE2, APBB1, TP53I11, CPAMD8, SMG7, EXOC1, PDE4DIP, SPOP, LMBR1L, BLTP3A, MAN2C1, SERTAD2, ACVRL1, PLEKHA2

Column: pcbi.1010761.s009.xlsx-Fib_GEMs-V1060
Genes (17): KCNG1, SYT15, PGGHG, ARHGAP35, CPNE2, PAN3, ZNF589, ZNF518A, GTPBP10, PSEN1, IGSF8, OGG1, NNMT, HSDL1, SACM1L, UGDH, CEP85L

Column: pcbi.1010761.s009.xlsx-Fib_GEMs-V1061
Genes (15): AP4B1, COL15A1, RCAN2, DTX3, NR2F2, CACUL1, TAPBPL, RANBP2, TRMT6, VPS33B, ZNF136, MANBA, NSF, CNEP1R1, DZIP3

Column: pcbi.1010761.s009.xlsx-Fib_GEMs-V1062
Genes (17): UBE2V1, LIX1L, PROSER1, FLOT2, ZNHIT6, MATN3, KLHL24, GPR68, TXNRD1, GCHFR, RTKN2, METTL16, LRBA, WDFY2, RPS3, HHEX, KCNE4

Column: pcbi.1010761.s009.xlsx-Fib_GEMs-V1063
Genes (16): TNFRSF12A, EGLN1, NLRP1, CALCOCO1, PTPRG, TMEM45A, TRAF6, PIF1, PYROXD1, EPHA2, SNX18, ATOSB, SIPA1L1, TMCC3, ACSS2, RCHY1

Column: pcbi.1010761.s009.xlsx-Fib_GEMs-V1064
Genes (15): DSP, POGZ, ACLY, DMAC2L, MIDEAS, AOAH, APPL1, STAT5B, LYPD3, MAP3K7, ZNF783, ESCO1, ZNF275, GNG2, EPS15L1

Column: pcbi.1010761.s009.xlsx-Fib_GEMs-V1065
Genes (19): FAM76B, PDS5A, ZNF292, NIBAN2, DUOX1, ZSWIM1, SNED1, PHF21A, KCTD12, KIF13A, PAN3, MIS18BP1, BACH1, ATXN3, STK38, SLC25A30, HECA, CCNK, TGFBR3L

Column: pcbi.1010761.s009.xlsx-Fib_GEMs-V1066
Genes (16): MXI1, MED29, UMAD1, HPS3, ITIH5, CSGALNACT2, CD34, SCAI, ELP2, ETV3, HGS, RNF41, SYNC, RIPK2, GNS, SLCO2B1

Column: pcbi.1010761.s009.xlsx-Fib_GEMs-V1067
Genes (17): BAG3, IRGQ, EIF5AL1, NR4A3, LMBR1L, TMEM107, KANSL1, TMEM91, IL6R, CCDC174, RARA, USP4, GSPT2, NFYA, EXOC6, RBM14, C2CD5

Column: pcbi.1010761.s009.xlsx-Fib_GEMs-V1068
Genes (17): FAM184A, PREPL, BRD3, MED13L, FXYD6, BLOC1S6, ZC3H18, SETD5, NHERF2, KDM4C, KICS2, ZNF654, EXOC3, CSF1, AUTS2, HFE, AQP9

Column: pcbi.1010761.s009.xlsx-Fib_GEMs-V1069
Genes (17): PYROXD2, IKZF4, TBC1D15, PPP2R5E, GATAD1, ZBTB1, TCF7, R3HDM2, TAF1C, ARMC2, WWTR1, TTC7A, RNGTT, KLC1, STARD4, RNF220, ALDH1A3

Column: pcbi.1010761.s009.xlsx-Fib_GEMs-V1070
Genes (17): ATP13A2, RAB11FIP2, MORC3, ULK3, ASGR2, ZNF292, TMEM120A, PYGO2, SMG7, CEP120, ARRB1, TPRG1, FHIP2B, MMP12, CYP3A5, HECA, SHLD2

Column: pcbi.1010761.s009.xlsx-Fib_GEMs-V1071
Genes (15): ADPRH, FBXO28, CSNK2A2, QRICH1, SEZ6, ANKRD17, ZBTB16, KLHL27, TRIM4, LDB2, SYMPK, IRAK3, PLPP5, ZNF502, KLHL8

Column: pcbi.1010761.s009.xlsx-Fib_GEMs-V1072
Genes (16): CYB5D1, SNX27, COA6, MASP1, RNGTT, STK38L, CAMK2D, TMEM192, RAB21, LTA4H, SS18L1, RAB11FIP4, ZNF703, PHACTR4, RDH5, PCBP3

Column: pcbi.1010761.s009.xlsx-Fib_GEMs-V1073
Genes (16): ZBTB24, ACSS2, RPA4, ZNF84, ATP1B3, C2orf76, DPF2, DAAM1, STRN, ZNF451, CKB, CCL4L2, SEL1L3, KAT6B, RAP2C, EXOC2

Column: pcbi.1010761.s009.xlsx-Fib_GEMs-V1074
Genes (18): ARHGAP1, STX16, PLK2, ARMCX5, AREG, PLTP, AFF3, CCNT1, PRR14, LARP4B, C16orf54, VPS41, ARID4A, UBE2W, PTGER4, KLHL9, TBC1D31, HDAC10

Column: pcbi.1010761.s009.xlsx-Fib_GEMs-V1075
Genes (18): ZNF561, ETNK1, CATSPERG, TLE3, U2AF1, ZDHHC18, CSTF2T, ITPKB, MAST4, SBNO2, STX12, ATF7IP, BST1, TPP2, TSHZ3, IL18R1, ZNF230, SNRK

Column: pcbi.1010761.s009.xlsx-Fib_GEMs-V1076
Genes (19): SPEN, GPAT4, SERPINE1, VEZF1, CPPED1, FKBP4, TNKS2, ZDHHC7, PROCA1, CPNE8, BCL2L1, MEOX1, TASOR, HPS3, FBXO42, CISH, RLN1, PHKB, IL6R

Column: pcbi.1010761.s009.xlsx-Fib_GEMs-V1077
Genes (19): ATG2B, ASCL2, ASAP1, S100PBP, EVI5, ZNF320, ZNF331, ACYP2, KIF3A, IFRD1, INPPL1, NOL10, BBS2, ZNF395, IRGQ, PEX39, MEF2C, MPZ, ZNF799

Column: pcbi.1010761.s009.xlsx-Fib_GEMs-V1078
Genes (17): TXNDC11, GGA2, CCND2, TOB1, THAP5, SLC2A14, PECR, ALKBH6, MCM7, SH2B3, ZBTB25, LCN2, CDK10, ANKS3, CHD3, B3GALT4, CLCN7

Column: pcbi.1010761.s009.xlsx-Fib_GEMs-V1079
Genes (17): USP24, ZFP62, PGM2L1, C11orf21, ITIH5, RANGRF, ABHD10, CLIP4, RRAS2, PCNX1, YLPM1, ATG2B, REC8, ZNF461, LIMS2, PSME4, UCN

Column: pcbi.1010761.s009.xlsx-Fib_GEMs-V1080
Genes (16): GRK5, XPA, ATR, SPRR2E, TRAFD1, PPP1R3E, TTC31, FBXO11, STAT5A, PITX1, SUPT6H, FMO5, FGD4, BRD1, MVD, TMTC2

Column: pcbi.1010761.s009.xlsx-Fib_GEMs-V1081
Genes (14): HDDC3, NEK5, SLC4A8, RGL4, PI4KB, GLIPR2, ABHD5, NFYA, TAOK1, ZDHHC1, ZNF669, XKR8, ZNF445, SLC25A38

Column: pcbi.1010761.s009.xlsx-Fib_GEMs-V1082
Genes (17): KIF21B, MPP7, CALCRL, INTS3, DDX39B, STK26, TOR1AIP1, OAF, SFXN3, ALG6, ZNF875, SETD6, CDS2, IKBKE, AXIN1, MAN2B1, DIDO1

Column: pcbi.1010761.s009.xlsx-Fib_GEMs-V1083
Genes (18): AFF3, MMAA, SHC1, PI4KB, PPP1R3D, AMTN, TNRC6A, MAML3, TAPBPL, ABHD18, TCEANC, GALNT11, MTMR10, ACAT1, MED23, CSNK1G3, MAP3K11, SPINK5

Column: pcbi.1010761.s009.xlsx-Fib_GEMs-V1084
Genes (14): PSEN1, SLC35A3, NBEAL2, OLFML2B, ZNF790, C2CD2L, AKAP8, FAM117B, IKZF2, SMURF2, CRYZL1, PTCD3, HOMER1, SUGP2

Column: pcbi.1010761.s009.xlsx-Fib_GEMs-V1085
Genes (12): SRGAP2B, TMED5, DYSF, SMAD7, RNASE1, PPTC7, ZNF780A, ZBED6, PLEKHF2, KCTD13, UNC119, RPS6KB1

Column: pcbi.1010761.s009.xlsx-Fib_GEMs-V1086
Genes (16): SPOCK2, CIART, NOTCH1, PFN2, ZNF445, ZNF550, MED13L, NPLOC4, KCNK6, ZBTB35, RNF14, FNDC3A, ZNF689, NIPBL, TPD52, LIN37

Column: pcbi.1010761.s009.xlsx-Fib_GEMs-V1087
Genes (17): POLG, XPO1, F8A1, CDK17, ZNF121, PARD6B, GTF2H2C, ERCC6L2, SCAPER, TRPM2, SKIC3, MED15, HUS1, ZBTB1, F5, CYB561D1, ASXL2

Column: pcbi.1010761.s009.xlsx-Fib_GEMs-V1088
Genes (17): PANK3, MAPK14, SERPINB9, L3MBTL3, CPVL, LMBR1L, ZNF333, CEP135, GALNT7, FNDC1, FCHO1, FBN1, SLCO4A1, ZNF101, MFAP5, ZFYVE16, FANCB

Column: pcbi.1010761.s009.xlsx-Fib_GEMs-V1089
Genes (16): NIPBL, RXRA, LTA4H, XRCC4, RGS1, UFL1, EME2, RDH13, NCBP3, IRF2BPL, SMCHD1, RCOR1, SLC39A10, CAPS, BDP1, PRKAG2

Column: pcbi.1010761.s009.xlsx-Fib_GEMs-V1090
Genes (17): PPP1R10, RAB27A, HPS3, ASCL2, POFUT2, ADGRE1, FOXN2, CEP170, ZNF518A, TOR4A, SLC36A1, RAB5B, KIF3A, BCL2L11, RXRB, SECISBP2L, CDH5

Column: pcbi.1010761.s009.xlsx-Fib_GEMs-V1091
Genes (17): FBXO11, SLC7A6, CP, SCAMP1, LY6D, COG5, RANGRF, NBAS, NUP43, ACER3, SLFN11, KIF21B, RREB1, TMEM127, ZNF143, LRCH3, ZNF417

Column: pcbi.1010761.s009.xlsx-Fib_GEMs-V1092
Genes (19): TSPYL4, POLR2A, NPRL2, LILRB3, SBNO2, CCDC146, NAP1L2, OCEL1, OSBPL7, CLDN14, SDC2, PIGG, ETFDH, EP300, NOL9, FANCB, RRP12, ABHD13, ZBTB35

Column: pcbi.1010761.s009.xlsx-Fib_GEMs-V1093
Genes (17): TATDN2, TBC1D2B, PHTF1, KRI1, ZKSCAN2, POGLUT1, CITED2, CPNE2, TANGO6, H1-4, UCN, ATG9B, METTL16, ATXN3, TCAP, TMUB2, MMP13

Column: pcbi.1010761.s009.xlsx-Fib_GEMs-V1094
Genes (16): ICE2, SDR42E2, C3, HERC4, ZMYM3, KDM3A, ZNF282, GMPR, APCDD1, PPP1R12C, PBRM1, VCL, WASHC1, ENPP5, PPP1R35, SPOCK2

Column: pcbi.1010761.s009.xlsx-Fib_GEMs-V1095
Genes (18): REXO1, UBA7, TOR4A, PIK3CG, PAQR7, CFAP410, OCLN, SERINC5, CCDC142, SLC22A15, HVCN1, ABL2, HEY1, LMTK3, OGT, PPP1R35, TTF1, ATG9A

Column: pcbi.1010761.s009.xlsx-Fib_GEMs-V1096
Genes (16): ZNF865, TMCC3, ELP2, RAB11FIP4, SGIP1, CD38, XPO7, ESAM, ADAM28, MAP4K5, KLHL20, LYRM1, ABCD2, ZNF738, SOCS5, MIDN

Column: pcbi.1010761.s009.xlsx-Fib_GEMs-V1097
Genes (15): SAMSN1, TFEB, RAB27A, SAMTOR, BRCC3, CCN2, ULK1, SIK3, SAMD10, ASPN, ZNF224, MAFK, C12orf76, SPTLC2, AGAP9

Column: pcbi.1010761.s009.xlsx-Fib_GEMs-V1098
Genes (14): NCK2, KANSL1L, ARSD, EIF5AL1, MAP2K7, MAP4K4, WDR37, ZNF181, APOOL, SSBP2, PDLIM5, SIDT2, PFN2, IL4R

Column: pcbi.1010761.s009.xlsx-Fib_GEMs-V1099
Genes (17): ZC3H10, RETREG1, RANBP10, CIART, SLF1, ZMYND11, YPEL4, ZNF677, CPNE2, ASCC3, NFKBIB, DAGLB, SEL1L, MB, JAKMIP2, LTBP4, ZNF669

Column: pcbi.1010761.s009.xlsx-Fib_GEMs-V1100
Genes (17): SPSB2, ACP5, SELENON, VPS45, CD34, RNF220, ZNF257, EAF2, CHM, STX12, KLHL6, TRIM25, LINS1, FBXW11, KRT15, SHC1, TPSAB1

Column: pcbi.1010761.s009.xlsx-Fib_GEMs-V1101
Genes (17): EP400, TMEM88, YPEL4, SNAP47, ZNF862, KIAA0513, IL11RA, GPC3, EBF1, MCM7, SLC6A16, C12orf76, GALK2, MANBA, BLOC1S6, ATG14, RBM33

Column: pcbi.1010761.s009.xlsx-Fib_GEMs-V1102
Genes (18): LENG8, S100PBP, SLCO2A1, DYRK1A, ALPL, TOP3A, SRGAP2B, MICA, CEP78, SIPA1L3, TET3, CKB, ZC3H12A, ZNF493, POLK, TUBGCP5, MBD3, CPEB4

Column: pcbi.1010761.s009.xlsx-Fib_GEMs-V1103
Genes (17): FOXK1, PCMTD2, EXOC2, CHRNA1, CARS2, PATL2, GTF3C1, ZNF212, B3GNT5, FOXK2, CRIM1, PIK3C2A, NPRL2, CHD8, EED, GPD1L, SLC6A16

Column: pcbi.1010761.s009.xlsx-Fib_GEMs-V1104
Genes (18): RAD1, GTF2IRD2, SPINK5, OTUD3, TMEM255B, ARHGEF7, NFAT5, SF3B3, FAM169A, GGA2, RGS16, NR4A2, PBXIP1, TIGD1, ATM, TARS3, COG3, SH2B1

Column: pcbi.1010761.s009.xlsx-Fib_GEMs-V1105
Genes (17): MIGA2, FBXO34, DCAF8, KIF1B, ARSA, GOLGA8A, HAVCR2, SNAPC1, ALPK1, TRIB1, WDR89, ASPSCR1, ETV7, ZNF74, WHAMM, WDR48, VPS26B

Column: pcbi.1010761.s009.xlsx-Fib_GEMs-V1106
Genes (17): C12orf60, MICU2, SLC7A7, TCP11L2, RCOR3, PHF3, RAB4B, NAGA, KPNA6, SKIC2, ZNF780A, ANKRD49, ATP10D, CLDN15, CXCL11, LMCD1, CNFN

Column: pcbi.1010761.s009.xlsx-Fib_GEMs-V1107
Genes (16): DRAM1, USP36, SETD5, IKBKE, ZNF875, RAP1GAP2, CMTR1, SELP, KHDC4, CD24, COQ10A, MOAP1, C15orf40, YJEFN3, RARRES1, CYTH3

Column: pcbi.1010761.s009.xlsx-Fib_GEMs-V1108
Genes (17): TRMT10B, TNKS, MOSPD2, TRERF1, NOL10, KAT7, FNDC3A, CA13, SETD4, WDR76, ZKSCAN3, SLX1A, DNAAF2, TAS2R14, IST1, TRIM66, TBC1D2B

Column: pcbi.1010761.s009.xlsx-Fib_GEMs-V1109
Genes (15): CEBPD, ADTRP, SLX4, PBRM1, ZNF148, IFFO1, TPPP3, NFKBID, ZNF701, RNF103, ZNFX1, CNR2, ZFP91, UBR2, RECK

Column: pcbi.1010761.s009.xlsx-Fib_GEMs-V1110
Genes (17): PAPPA, FBXO44, KLF12, GLMN, NUDT16, IDE, LYG2, EEF1G, NUP98, NUSAP1, ABCC10, RAB1B, ARK2N, N4BP3, TRERF1, IL1RAP, CRTC3

Column: pcbi.1010761.s009.xlsx-Fib_GEMs-V1111
Genes (18): PDE2A, TRPS1, DCP1B, NDRG1, WDR11, TDO2, TMEM143, SAMD10, GM2A, IRF5, LTB, IFIT1, POGZ, EXOC4, MAP9, ZNF540, ECM1, COXFA4L3

Column: pcbi.1010761.s009.xlsx-Fib_GEMs-V1112
Genes (19): QRSL1, YY2, STARD4, CCL13, RECK, RNF216, ZSWIM6, LINS1, POGZ, ETFBKMT, ACOT7, CHFR, PPP3R1, MAU2, SOCS7, VPS36, GPR84, TNFSF4, SEMA4F

Column: pcbi.1010761.s009.xlsx-Fib_GEMs-V1113
Genes (15): TNNC2, BROX, SHROOM1, KDM5C, TLR1, CRTC3, KDM3A, DENND1A, TOP2B, LRG1, CCNY, KCTD13, NOTCH4, ISG15, H3-5

Column: pcbi.1010761.s009.xlsx-Fib_GEMs-V1114
Genes (17): ZC3H4, POU3F1, COG2, MESP1, CREB1, EPAS1, TTF1, SLC7A5, CPSF7, CEMIP2, RNF169, ZNF345, TAF6L, DYRK1B, BRD1, MTA2, STX16

Column: pcbi.1010761.s009.xlsx-Fib_GEMs-V1115
Genes (18): TCFL5, MEPCE, IKZF4, FBXW4, INPP5K, AGGF1, BTK, UVRAG, BTN2A1, VRK3, ZNF571, ABCG1, MAPK8IP3, NFIB, GADD45A, MACIR, CBLB, NPTN

Column: pcbi.1010761.s009.xlsx-Fib_GEMs-V1116
Genes (17): OPA1, SLAIN1, AGR2, IFT38, CLCN7, MAPKAPK2, FHL1, KANSL1, ASB8, CUL4A, SLC38A9, CEP170, ATP8B4, GKAP1, DICER1, TSPAN1, ZNF502

Column: pcbi.1010761.s009.xlsx-Fib_GEMs-V1117
Genes (17): RRAGB, GTPBP2, ERO1A, TTLL4, TPSAB1, N4BP3, FCHO1, YJU2B, RAB3GAP2, ZBED5, ARMC5, PI4KB, NAIF1, ZNF569, CCDC136, ZNF143, CEP162

Column: pcbi.1010761.s009.xlsx-Fib_GEMs-V1118
Genes (17): FBXO21, ZNF865, DDX19A, SMG5, ZNF700, GALC, NAGA, SMARCC2, GRAP, TRIM11, USP9X, HDAC10, SEC23IP, SPAG9, INPP5A, URI1, ZNF557

Column: pcbi.1010761.s009.xlsx-Fib_GEMs-V1119
Genes (17): SMNDC1, NEIL2, C15orf40, RNF216, ZNF721, NAPEPLD, PBX3, USP21, ITGB6, MSL1, TRIM13, SCN9A, DUOX2, NMT2, FBN2, RAP1GDS1, PKIB

Column: pcbi.1010761.s009.xlsx-Fib_GEMs-V1120
Genes (17): GTPBP1, WAPL, CCL2, CCL8, SLC7A7, ABCC10, DAB2, ZNF540, BAG5, NBN, CAMTA2, MTREX, RELT, NFX1, ELL2, CHMP7, TAS2R14

Column: pcbi.1010761.s009.xlsx-Fib_GEMs-V1121
Genes (14): CARNS1, TSHZ3, INO80B, CCDC7, SUPT6H, BDP1, NPLOC4, APAF1, KIF13A, LPAR6, NPEPPS, GPATCH2L, MAML2, CYRIA

Column: pcbi.1010761.s009.xlsx-Fib_GEMs-V1122
Genes (17): STRN, NRDE2, TMEM158, TMEM106B, ZNF256, CPD, VCAN, RANBP2, CDK5R1, MTMR1, OAF, LTBP4, GCH1, MTRFR, BRD1, PRPS1, CARF

Column: pcbi.1010761.s009.xlsx-Fib_GEMs-V1123
Genes (17): SSH1, NT5C3A, RUFY1, MAGEE1, CMPK2, EID3, TATDN2, TK2, H2AC8, PLPP3, TBPL1, IL4I1, TYW1B, C19orf47, TAS2R14, ZNF292, INPPL1

Column: pcbi.1010761.s009.xlsx-Fib_GEMs-V1124
Genes (15): ATF5, TFEB, BBC3, APOD, SPNS3, SYNGR1, RBM27, RNASEL, TIMP2, SGMS1, RPGR, ZNF92, ID1, SCRN2, MAST4

Column: pcbi.1010761.s009.xlsx-Fib_GEMs-V1125
Genes (17): PRDM1, INTS3, ISG20L2, ITGA9, MXD1, MAGEH1, NR2C2, STAU2, TAF1A, GGA2, ADPRM, PHKB, TOPORS, ZNF793, MFSD11, TBC1D19, PHKG1

Column: pcbi.1010761.s009.xlsx-Fib_GEMs-V1126
Genes (17): ZNF550, NRL, ZFP91, NOL4L, ADAM17, ATP6V1A, ZNF707, ATXN3, BCOR, UMAD1, TUG1, DAPK1, ZNF266, RAD51D, TMUB2, STMN3, VIRMA

Column: pcbi.1010761.s009.xlsx-Fib_GEMs-V1127
Genes (19): ADH7, DUSP28, SMAD4, SPRR2E, IREB2, GNL3L, DYRK1B, DUOX2, SLC22A15, RASA4, ARID1B, AMPD3, CCR1, EMCN, HIPK1, ARL4A, SLC16A10, ME2, IGFBP2

Column: pcbi.1010761.s009.xlsx-Fib_GEMs-V1128
Genes (17): GAPT, SYNJ2BP, MS4A6A, SERPINB3, KAT6A, PHKG2, CCN1, RAB3D, PTPRS, URGCP, CDADC1, MTERF1, PER1, SLC26A11, ZKSCAN1, ASB8, KLK5

Column: pcbi.1010761.s009.xlsx-Fib_GEMs-V1129
Genes (15): RPA4, TRIM5, YBEY, ZBTB1, CDK6, CAPN10, ALOX5AP, RPA1, RABL2B, OTUD7A, FAAP100, ADGRE2, RELT, IFIT2, LIN37

Column: pcbi.1010761.s009.xlsx-Fib_GEMs-V1130
Genes (19): PHKG2, RRAGD, DOK3, PLCB2, IFIT5, ATP11B, TMEM65, ASCC3, ZCCHC2, ANKRA2, ELMO2, TYW1B, CXCL2, PPP4R3B, ZNF839, AK9, PLXND1, HPS1, C21orf91

Column: pcbi.1010761.s009.xlsx-Fib_GEMs-V1131
Genes (16): HIPK3, NEK9, NBPF19, PTAFR, ZNF83, STRN, MXI1, MED26, ZNF569, RAD1, TUBB2B, PKIG, RANBP2, GAK, ZNF107, ARFGEF1

Column: pcbi.1010761.s009.xlsx-Fib_GEMs-V1132
Genes (17): ST3GAL2, RASSF3, KRT15, PUS10, SMARCD3, SMAGP, APLNR, ATF2, ZNF529, GTPBP1, CMC1, SRRT, VIPR1, PPP3R1, AGO3, RCAN1, PEX39

Column: pcbi.1010761.s009.xlsx-Fib_GEMs-V1133
Genes (17): STARD9, RND1, C5AR2, TUBGCP5, PACS1, NOXA1, ASCC3, PDZK1IP1, CERK, UBN2, AKT2, APBA2, THUMPD1, SETX, GKAP1, ZNG1B, AKAP7

Column: pcbi.1010761.s009.xlsx-Fib_GEMs-V1134
Genes (16): PIF1, CST7, TMEM116, S100PBP, FHL3, ATG9A, AXL, SPN, PRKAR2B, DMXL1, KCNK5, LIX1L, FDCSP, UBE4B, SLC35A1, FPR1

Column: pcbi.1010761.s009.xlsx-Fib_GEMs-V1135
Genes (17): SMPD1, SULT1A1, ERCC6L2, ME2, RBP5, ZNF136, NBPF3, AGO3, TMEM80, HELB, XRCC4, TRERF1, IRF8, ZNF830, WFDC2, ZNF430, BCKDHA
